Paper: PMC10836071 (part 1 of 2)
Gene lists read by software from the paper's tables and supplementary files (Rummagene). Names were converted to human gene symbols, whatever the organism studied; row order is not kept.

Column: media-2.xlsx-Supplementary_Table_2-gene_name
Genes (191): ZNF665, APAF1, PHF12, KIF26B, TRPV1, RILPL1, POLR1H, SETD1A, CEP76, GSDMB, CSMD2, BPNT1, NBPF11, NEK4, RFTN2, INPP5A, FAM167A, NADSYN1, HP1BP3, NUTM2D, SHLD1, VSTM4, COL4A6, BRINP2, COQ2, ZKSCAN7, ANKRD27, GPR146, SYNJ2, ALK, TIMCC, KLF12, DNAJC25-GNG10, RIPK1, TLX1, PTPRN2, G2E3, HGH1, DLGAP1, ZBTB20, SLC5A7, PRRT1, RBM27, LRRC27, ACOT11, PCBP3, APPL1, SIN3B, SLU7, INF2, ENDOV, B4GALT4, MARK4, WSCD2, CAPN7, BCAR3, ADCY8, MFNG, DLC1, OPCML, IFT56, AGPAT4, CCDC33, ABLIM2, RANBP17, FANCC, STX2, HS6ST3, GAR1, PIGX, DOCK1, PSPH, DLEU7, PALS2, NBPF3, SLC9B2, PLPBP, ABCD2, ONECUT1, TCP11L2, SPECC1, PLXDC2, PDE4D, CDCA3, PCDH11X, IDE, AACS, SLIT3, SRRM4, TRAPPC12, ARHGAP22, ARHGAP17, FGF9, RAI2, CEP162, ARHGAP26, ARSA, ZDHHC24, EEFSEC, BCL2L11, PHF2, LRRC3B, FBXL2, SLC67A2, ASPHD1, RASA4, RET, CTNNA2, RAB3GAP1, SCFD2, PATJ, AKT3, ADARB2, CYREN, TRNT1, MBNL2, CASD1, SRBD1, ST7L, CCDC198, ZRANB2, NRSN1, ZNF611, TAOK3, LIPA, WDR86, ST6GALNAC5, MED14, CAMK2D, HECW1, HIF1AN, DUS2, AOPEP, NRP2, ADAT1, E2F1, SIDT2, ZNF865, SPEN, FBXW8, RSF1, SERGEF, WDR33, ZDHHC17, THOC2, STN1, GOSR1, DRAM2, ELK1, HS3ST2, PIGN, HHIPL1, TMED4, GPRASP3, EHMT1, MCEE, HAT1, ZNF214, GTF2IRD2, USP31, SIX3, SRCIN1, EPB41L4B, POT1, FANCL, ZNF771, A4GALT, ACER3, AKAP10, PNISR, RCBTB1, BRD9, CTBS, GLE1, ARHGAP32, SEC24B, ARID4A, STMN2, PRKAR1B, NOTCH2NLC, CPE, ST7, ETV5, RNF144A, SEC22B, DPP6, CNPY3, FRMD4B, NYAP2, ATAD1, INVS

Column: media-2.xlsx-Supplementary_Table_3-gene_name
Genes (82): VSTM4, PSPH, ASPHD1, ARHGAP32, INPP5A, PATJ, DLC1, MBNL2, FANCC, AKT3, RSF1, DUS2, PNISR, SRCIN1, AOPEP, PIGN, WDR86, APAF1, ACOT11, TRAPPC12, SLC9B2, NRSN1, CSMD2, ZBTB20, ZNF771, DPP6, LRRC27, PLPBP, PLXDC2, ENDOV, MTHFSD, ALK, BCAR3, NADSYN1, RILPL1, RBM4, ST7, GPRASP3, ETV5, MPHOSPH9, HS6ST3, STMN2, ST7L, ZNF611, ONECUT1, ARHGAP22, TRNT1, DLGAP1, FANCL, SHLD1, RANBP17, MFNG, ZNF665, SCFD2, STX2, RNF144A, SERGEF, PTPRN2, FRMD4B, RAI2, ADARB2, CCDC33, KIF26B, SPECC1, ABCD2, PHF2, DOCK1, NEK4, RAB3GAP1, PHF12, GPR146, INVS, NRP2, PDE4D, ARHGAP26, ZNF214, SYNJ2, G2E3, ST6GALNAC5, GTF2IRD2, ZDHHC24, COL4A6

Column: media-2.xlsx-Supplementary_Table_4-gene_name
Genes (107): CEP162, B4GALT4, DLGAP1, ARID4A, SCFD2, CPE, INVS, ZRANB2, CAPN7, ACER3, ELK1, FAM167A, ZDHHC17, OPCML, POT1, A4GALT, ADCY8, SRBD1, MCEE, ASPHD1, DRAM2, NEK4, ATAD1, PTPRN2, APAF1, PLPBP, AKT3, PIGX, TLX1, USP31, BRD9, SEC24B, SIN3B, CEP76, AGPAT4, CSMD2, CTNNA2, TAOK3, ANKRD27, EPB41L4B, LIPA, HIF1AN, IFT56, DOCK1, MBNL2, LRRC3B, STMN2, ETV5, MARK4, SEC22B, G2E3, PDE4D, RAB3GAP1, BCL2L11, ZNF214, TMED4, NYAP2, ONECUT1, RNF144A, TIMCC, WDR33, RSF1, KLF12, AKAP10, GSDMB, CAMK2D, HS3ST2, TRAPPC12, FRMD4B, ARSA, PCDH11X, BRINP2, FGF9, SLC67A2, PIGN, SHLD1, HS6ST3, ADARB2, EEFSEC, RBM27, PHF12, BPNT1, ARHGAP32, STN1, HAT1, ARHGAP22, VSTM4, DLEU7, PHF2, CNPY3, SIX3, HECW1, PATJ, CASD1, GLE1, SYNJ2, APPL1, TRPV1, LRRC27, RAI2, KIF26B, ST6GALNAC5, WSCD2, NBPF3, BCAR3, PCBP3, ZNF865

Column: media-2.xlsx-Supplementary_Table_5-ELK1_all
Genes (1318): EIF4E2, RPL24, BOLA2-SMG1P6, RWDD2B, TOMM40, FRRS1, UBR4, CTU1, PEX11A, SLC35A4, TFCP2, THADA, ZSCAN9, TM9SF4, PDE12, AP4E1, PDCD11, GATAD1, DRC9, IPPK, PHF23, SLC30A9, ZSCAN25, CSNK1G1, EIF2B2, HPD, KIFC1, ERBB2, KYAT1, DBR1, RBM34, ZBTB38, MYL12A, TUT7, COPS7A, CHAMP1, ZPR1, HNRNPD, EMC4, SAP30BP, ING1, ZNF184, RPS6, DMAP1, SSBP1, CALU, AADAT, LYSMD1, MTRF1L, EARS2, KLHL20, CRADD, SEC11A, TAF12, KXD1, OSGIN2, NSA2, ELP5, PRKCSH, HAUS6, MARK2, RAD50, GAK, PPIL4, COG4, SNRPB, MANBAL, HSPD1, MBD1, SLC75A1, PARP3, RPF2, RRP12, CDK7, OARD1, KTI12, KIF23, MTA2, P4HB, HPS5, NSMCE2, HIRIP3, LENG1, PAFAH1B2, BRIX1, STK35, HAT1, YIPF5, DDX42, ZNF324B, FAM50B, RMND1, RBM28, MOSPD3, PARG, SLC50A1, ZNF197, RECQL5, RGPD2, ANKRD31, IQANK1, BLZF1, C10orf88, WDR55, IMMT, C1orf74, MPZL3, SEC13, CDK13, NUDT21, TM2D1, POLI, TMEM234, NDUFS2, FAM174A, UBXN2B, TESK1, SF3A3, SPATA2, OGG1, RBAK, FBXL12, RNF167, XPC, YBEY, RGL2, HARS1, MAK16, DDX19A, ITPRIP, PDCD6, SMIM15, LENG8, FASTKD4, GSPT1, ZNF226, NUP58, ATP13A1, RIMOC1, SRSF5, XRCC4, ERCC5, MINDY2, TINF2, PURB, RPL35A, RPL28, C19orf25, UBE4A, COX7A2, EIF3L, C19orf44, ZBTB11, STX10, PIBF1, ANKRD42, PRPF3, PRIM2, PROSER3, RFC4, THAP1, ZFPL1, LONP1, NUTM1, C1QBP, PLPBP, PDCD7, LRRC8A, CUL7, SOWAHC, ARFIP1, GNPTG, RPS3A, PTTG1IP, FPGT, PNN, SETDB1, SCAND3, ACAD10, EGR1, SMTN, DPH3, SHC1, ISY1, THAP5, MRPL52, SND1, FOS, SERINC3, ABCF1, C2CD3, NUF2, PPIG, NSUN6, SETD5, CCDC71, CBLL1, NKIRAS1, STAM2, RBM8A, MAPKAP1, PIGG, TMEM175, NCBP2AS2, GTSE1, HEXA, USP36, ARIH2, LAMTOR1, TMEM248, KMT5A, ZNF593, ZMPSTE24, RPL37, TEDC1, ERH, ARHGAP11A-SCG5, NELFE, CCNL1, PRKAG1, WWTR1, UFC1, WDR93, ZDHHC5, GNL2, C9orf40, ATF4, ALG14, DR1, PCM1, UBE2M, ITGB5, AQR, UGGT1, PCNP, SERPINH1, ZNF165, WARS1, NCEH1, UTP23, DDX41, ERMARD, PSMD12, PDAP1, ATG7, NR1H3, DCTN5, VPS52, OPA1, SRBD1, UBP1, ZNHIT1, NOLC1, SERBP1, TAF10, TAF1C, ULK4, CHURC1, PLEKHG2, ARPC2, RNMT, ELOC, CCNDBP1, ST7L, ITGB1BP1, EIF2B1, ARMC5, BOD1L1, AAR2, RPL6, SLC35A5, TMX1, CPNE1, NDUFS5, USP20, NOC3L, EXOSC4, GOLGA1, NME7, WDR73, RAB5IF, RBAK-RBAKDN, TRUB2, GARS1, NIP7, MRPS21, PDLIM5, ZNF585B, TPK1, QNG1, ST20-MTHFS, MCM3AP, SLC4A7, NUDT15, CREBZF, NDUFB9, NDOR1, UBFD1, UBXN6, DDX27, TNFRSF10B, LYPLA2, ZNF24, H2AC19, DHPS, NR1H2, PHOSPHO2, KHDRBS1, MPDU1, ACYP2, ZNF594, ZNF230, HELQ, FEN1, ARL5B, ARHGAP11A, BUD31, ARL4A, TOMM20, LIMA1, FANCD2, GFM2, UNC45A, COX6A1, BZW1, MINPP1, BANF1, DCPH1, BABAM1, ZSCAN5A, GOSR2, FKBP2, TMEM209, FHL2, PSMC1, CARS1, THG1L, TCP1, HERPUD2, ENDOV, ASB1, LRTOMT, BCL2L12, RFC2, ACOX3, B9D1, PYM1, CTDNEP1, MIEF1, DBNL, EME1, TXNL4B, RUNDC1, MIMS1, TMEM126A, TUT1, PIK3C3, LZTFL1, PCYT1A, LTO1, FIS1, WDR35, DDX46, TMEM203, UBE3B, DAXX, GRWD1, STK16, SRSF4, TUBB4B, ZNF512, SDF2, NIF3L1, SERINC4, PAIP2, PLOD3, AURKAIP1, CCDC47, TBCC, MLEC, DMTF1, WFDC3, ODR4, NUP35, SEC14L1, TMEM38A, ANKRD24, CTTN, USF1, TANK, DDTL, NUP214, KLHL28, MAPK1IP1L, CHCHD5, SLC60A2, ZBTB9, ANKRD13D, SH3BP5L, IKZF4, FOSL1, GTF2A1, PEX6, FBXW9, DXO, CACYBP, MIA3, PTRH2, TXNDC17, SNX16, DNMT1, MRPL47, SFSWAP, SRP54, MTG1, TOGARAM1, ZNF646, RAD51, RBM45, KATNA1, C9orf78, SNX3, MTMR2, PTK2B, NRAS, GLYCTK, ZDHHC4, IER2, TSSC4, ZCRB1, DHX8, APBB3, TAF13, ASB6, GTF3C1, RPLP2, GABPA, DPM1, ASXL2, MCRS1, IQCH, BBS4, CLN5, CLHC1, MED31, DDX19B, UBE2V2, ZNF414, FBXO38, PNKP, ZNF174, PTGS2, ATP5PF, H4C9, UNC50, FCF1, TIMM29, TRAPPC4, ADPRS, MAPK7, ANKRD17, SURF6, RER1, SLX1A, SNRPB2, GATM, CDC50A, TOR1A, MVB12A, EDEM2, MRPL27, TMEM258, POM121C, NME1, SLX1B, UTP3, ZNF684, CCDC134, TARS1, DPP9, WDR45B, ECI1, MAPK8IP3, TYW2, CCT2, FAM228B, TRMT44, TOMM6, PPAN, SACK1H, DNAJC7, ODF2, RPRD1B, MCL1, UQCC4, RARS2, CLTA, CEP20, NUDT1, EXOC2, COX10, ECH1, RPS27A, RABL2B, SCAND1, FBXO22, DIABLO, RIPK1, ALKBH2, NMBR, RB1CC1, HSP90B1, CAGE1, AKT1S1, TPD52L2, COPG1, RPS18, ZBTB45, NTMT1, AAK1, PSMD9, EIF2S1, NUDCD3, EDC3, HIGD2B, BRF2, IRF3, CCDC77, WDR5B, C6orf52, DCUN1D5, ZNF888, GOLPH3, RRN3, ZNF222, MDM4, LYRM2, PRPF6, BTF3, PYROXD1, ZKSCAN8, TRIP4, THOC5, ZNHIT2, ARHGAP9, DENND1A, BICRAL, APEH, DDT, AFG2B, MKRN1, FARSA, EIF1, CSGALNACT2, SHOC2, LUC7L2, C1orf232, KLHDC4, SERP1, ACOT8, COPS5, NFX1, ATG5, CHUK, EIF2AK3, SLC25A45, AIP, ALDOA, RPS19, YKT6, ANKRD34A, PIK3R2, ATG3, DNAJC25-GNG10, CSAD, CDK11B, SF3B3, DECR1, GTF2H2C, MTR, RPL32, INO80B, COX14, TRIM4, WDR83OS, CHURC1-FNTB, GPATCH4, NDUFB5, TRA2B, VIRMA, TOP1MT, PARS2, CCDC28A, MUS81, FAF2, PGAM5, HMBS, MMUT, ACIN1, MAP3K7, TPX2, ZNF787, KDM5A, INO80, TEX22, EPM2AIP1, TMEM138, METTL18, SNRPD1, PLAC8, ZNF721, ZNF84, CHERP, ANKRD54, SUB1, EGR2, FBXW2, STOML2, SPATA33, TNKS2, UBXN8, RPS20, DHX38, TP53RK, TAF1B, OGFOD2, SETD6, SKIC8, EEF1B2, ING4, MOCS3, SPSB3, C18orf32, ACTR3C, POM121, SUPT6H, ATM, METTL3, SMIM14, SEC24A, SLC25A26, PAF1, SEC22B, RRAGA, HNRNPUL2, NCOA7, RSU1, PGS1, UFD1, MFAP1, NEK8, PSME3IP1, NCSTN, SIKE1, SLC45A4, BCL10, SLC33A1, ZNF324, RPL13A, DUSP5, MORN1, RSL24D1, UBOX5, SYVN1, DAPK3, TMEM230, MRPS23, USP32, APTX, MON1B, NR4A1, CNTROB, GIN1, TIMM10B, PPAN-P2RY11, KCTD5, PIGW, SSR3, RPS27, FIRRM, ZNF668, FAM32A, TIMMDC1, EEF2K, ZNF687, TPM1, TMEM167A, AFG3L2, BBIP1, PSMB7, ZNF12, STK11IP, ATP5MK, BCDIN3D, COMMD2, GLB1L, DNAJA1, POLRMT, TMEM184C, H4C8, RPS14, PTGES3L-AARSD1, H4C2, WDR83, VCF1, GTF2H2, KCTD16, ACTR2, TMEM208, PPHLN1, SLC25A44, PPIL3, MTNAP1, TMEM87A, CPEB4, CDKL3, HIF1AN, NPRL2, ZNF155, BATF2, LNP1, POLR3D, ARFIP2, RPL15, SLC25A11, CARD8, PRCP, SDHD, CYSTM1, SRRT, PSMD7, EFCAB7, EXOC5, GANC, SOCS7, UQCRH, GOLGA3, ZBED11, AATF, MARCHF6, COQ10B, FOSB, TTPAL, BOLA2B, POLDIP3, MAGOH, GPANK1, KBTBD4, GRPEL2, AHSA1, ZNF2, CATSPERD, CTDSP1, CHPF, NAGK, LSM3, ARF4, OGFOD1, TUFT1, PSMD8, RPL26, ERCC1, GNAI3, RPL29, SDHB, PTGES3L, MAD2L1BP, INAFM2, NOP10, ZNF497, PPIP5K2, EMC7, CENPQ, VMP1, DCAF13, KLHL18, ZKSCAN3, LSM5, PIGB, RIOK3, TTC14, ARID4A, AZI2, RABGEF1, DDX11, PRRG2, STK4, INTS4, ZNF121, RABGGTA, MORC3, MEA1, UBL7, TTC13, MRPL24, HSPE1-MOB4, PGBD4, CAMKMT, COX8A, CDK11A, PPIH, UBA52, ZNF322, MINDY3, U2AF2, CCT5, MTPN, C17orf100, PEX2, MICOS10-NBL1, NSMCE1, EPN1, BCLAF1, GON4L, EFHC1, BLOC1S5, DIS3, TSSK6, PPP2R1A, NUMA1, PCNX3, TBC1D17, EYA3, IFT70A, POLR2M, NDUFS3, POLDIP2, FASTKD5, CFAP298, MEF2A, RAPGEF6, ECD, DDX39B, FDPS, SMG7, LLPH, LOC114841035, PALB2, ELK4, ZSCAN32, C2orf42, SREK1, PRMT3, ZNF397, NECAP2, CSNK2B, ZSWIM3, LDAH, ALKBH5, MEGF8, EIF3D, ARPC4-TTLL3, GGA1, E2F4, TCF7, ALG10, TBCE, CD2BP2, COMMD10, STYXL1, ANXA4, FUBP3, SF3B6, SBNO2, MARS1, TEFM, SPG11, IFT22, MLH1, ATP6V0D1, WDR48, LRRC49, ARHGAP1, RABL2A, CYB561D2, RBBP4, ESCO1, RAMAC, PPP1R11, TMEM101, PSRC1, COQ4, PRORP, TSNAX, SEPTIN10, ABCG1, ARPC1A, RBSN, ZNF335, LCMT2, KIAA0753, PRKAB1, FNBP4, WDR74, TMCO1, LRRC61, TTC9C, SRP19, SLC25A32, GINS3, MYBL1, MRM2, TPR, MGAT1, CKS1B, LRRC41, RPL27, DNAJB9, SLC39A9, DDIAS, RGPD1, MRPL10, USE1, ARK2N, PEX16, MUL1, ZNF701, TUFM, COPA, PRDX5, AREL1, RSPRY1, AFTPH, MYO19, ZNF408, GTF2IRD2B, RPL27A, VIPAS39, MRPL18, CCNT1, ZFYVE16, PREPL, TRAF7, MZF1, ACP2, NARS1, DNAJC14, ZNF221, ARPC3, ATP6V1D, DYNLT2, CALR3, MRPL54, SNRNP200, CLPTM1L, CAPZA1, SCFD1, TMEM222, PIGO, PRKAR1B, CAP1, GTF2H3, APBA3, MED11, YJU2B, NCAPG, INTS3, LRRC46, TFG, GART, SPTY2D1, VMA12, TIMCC, PSENEN, SAXO1, FMC1, SEC24C, HSPA4, WDR25, PSMC4, NFYA, SYCE3, MTHFR, PPP2R3C, DPP3, SDCBP2, JMJD8, ZNF473, NSUN5, YAE1, BOLA2, ARHGEF7, AP5M1, MIDEAS, POP5, NKIRAS2, RPL12, PARD6B, TFB2M, CWC25, BRAP, WDR36, ZNF585A, METTL15, DNAJC25, PTER, AP1M1, SRSF7, RARRES1, HMGXB3, POLR2H, HYPK, EIF3I, OXNAD1, VPS37B, TIMM10, DDX47, SLC30A6, SENP1, TSLIG1, PAXIP1, ACAA1, VPS72, SCNM1, TNPO3, UMAD1, PRPF19, SYF2, JOSD2, ZNF740, TIGD4, SMYD2, PDRG1, DDX21, ELAC2, MRPL34, WASHC5, SNRPE, TRMU, SEC16A, DDX5, ATXN2, TMBIM4, FZR1, H4C3, SLX4, TATDN1, SF3B2, PFKFB3, RBM22, RSPH3, HARS2, KHDC4, PIH1D1, ZNF333, MRPL12, ZKSCAN1, ZNF780A, KATNIP, DNTTIP1, H2AC18, MRPL53, LTN1, RRAS, LRSAM1, NUP160, RPS13, C6orf89, WDR90, USP16, TRMT6, PPP1R15B, ZNF562, MICOS10, MRPS18C, FRA10AC1, U2SURP, XAB2, CDC45, THAP10, KAT5, TM2D3, CFAP210, KLHDC3, FIBP, TTC17, ARFRP1, TMEM67, RNH1, ZNF557, PTPN23, ADAM17, TPRKB, CLPTM1, ARC, ACTR6, PIGBOS1, ADPRHL1, ZC3H15, STX4, SKIC2, NGDN, ODAD3, RPS7, SH2B1, MRPL20, GPR137, VTA1, ZNF26, RCC1, ZNF79, MLF2, SNRPC, XRCC5, TOMM70, SASS6, ERI2, COG3, CCDC174, C14orf119, ZCCHC7, MFN1, AAAS, CHCHD2, RUBCN, SELENOH, CCDC9, STK38L, MRPS18B, CHMP7, POLR3GL, OSGEPL1, PARN, BAG6, BCL2L1, RIC8B, KNOP1, CNST, ZGPAT, TMEM198, PPME1, TMBIM6, ZNF250, LRRIQ3, RABIF, ZNF34, UVRAG, GCFC2, RBM19, MCM8, FPGT-TNNI3K, CYREN, TRIM35, IPO4, KAT7, MRPL38, ISY1-RAB43, SLC35E1, SIRT6, LEKR1, PRR3, PCGF1, PIK3C2A, DHX34, MED17, ORC3, REXO5, ZNF696, NGRN, COA5, LTV1, SPTLC1, WHR1, ZC3H10, PHAX, TSG101, TMEM179B, CYB561A3, TPM3, AP3S2, SNRPG, CKS2, ZNRD2, AAGAB, ERCC6L2, UTP25, RPL19, USP19, HOMER1, ATG101, LRIF1, RPS25, YIPF2, SF3B5, ZSCAN16, ANTKMT, TM9SF2, RPS21, THUMPD3, GTF2H2C_2, RBM12, CFAP57, PRKAR1A, DUSP2, PFKM, RAB11B, MAGEF1, OVCA2, FAM149B1, CSNK1A1, IFT81, B3GAT3, SRFBP1, CORO1C, MTMR4, TRMT112, WASL, SZRD1, VPS4B, SSR2, PAK1IP1, NOSIP, TTI1, RRP9, ZNF875, TSR3, CCAR2, ZNF384, MYL12B, NCBP2, DPP8, TAF7, VPS26C, RAB11A, ZCCHC9, NAA35, PYGO2, NME1-NME2, ALG10B, HSPE1, WDR1, NUP54, SLC39A13, PGAP3, RPS26, NDUFA13, PDCD6IP, EID1, RAD23A, SNAPC5, VPS53, CPT2, MAP3K13, UGGT2, RHOT2, NDUFS1, MAPDA, LEMD3, TIMM23, COA1, TIGD1, CDC37L1, ARPC4, COG8, TTC1, ZCWPW2, RPL38, MEIS1, EBNA1BP2, DHRS7B, C11orf24, SRF, ZNF200, CPSF3, BLOC1S1, GNL1, KIF18A, ATPSCKMT, NPAT, RPL26L1, RFWD3, FMC1-LUC7L2, SRD5A1, MED8, EIF1AD, GAPVD1, ZNF548, EIF4A1, LARS1, NF1, THAP7, C12orf57, COPB2, CFAP36, TAF3, SZT2, APPL2, RIOK1, STAU1, TIGD6, BCL2L13, CFAP298-TCP10L, SMIM7, ITGB3BP, CZIB, SUDS3, EIF3H, RACK1, RAB7A, PHB2, TPGS1, SCYL3, SECISBP2, EIF2A, CDCA5, VPS33B, CAAP1, GTF2H1, MAP3K14, C1QTNF6, KIF9, SCN11A, TADA3, UBLCP1, SF3B1, MED18, OTUB1, VRK3

Column: media-2.xlsx-Supplementary_Table_5-ELK1_unique
Genes (375): SRP19, FPGT-TNNI3K, ARHGAP11A-SCG5, CYB561D2, KNOP1, SEC13, TIMCC, CDC45, ASB1, EPM2AIP1, INO80, STX10, WDR25, NR4A1, AZI2, NF1, AP4E1, LRTOMT, BZW1, CSAD, THAP5, CDC37L1, NUDT21, ACOT8, ZNF585A, MYBL1, ZCCHC7, WDR93, HAUS6, AKT1S1, EIF4E2, MPDU1, SLC35A5, SRBD1, OGG1, PCNX3, AIP, ZNF222, MTA2, CHURC1, EIF1, CDC50A, ZBTB11, UBE2V2, TMEM198, PLPBP, SPTY2D1, HMBS, OGFOD1, RABGGTA, KATNA1, ASB6, ZDHHC5, PIK3C3, NFYA, TM2D3, SLC75A1, FASTKD5, SRF, UGGT2, FKBP2, SDCBP2, EIF4A1, RIPK1, ARHGEF7, FAM174A, ERCC1, PPIG, ANXA4, ZBTB9, EIF3L, DDX41, SMTN, RSPRY1, TBC1D17, RPS20, NCEH1, JMJD8, ZBTB38, TMEM175, TNKS2, AFG2B, ZNF250, PEX16, TRMT6, MCM8, DCUN1D5, TRMU, ARMC5, PYROXD1, PGAP3, PIK3C2A, TRAPPC4, PSME3IP1, RSU1, MMUT, HERPUD2, ZNF562, DIABLO, UBE2M, SPATA2, RPL13A, ZDHHC4, MAPK7, CHURC1-FNTB, ZNF12, WDR1, VPS53, SLC25A26, PRPF19, DNAJA1, GRWD1, C1QTNF6, ZNF414, ALKBH5, SCN11A, RWDD2B, SLX4, PARS2, ANKRD54, TBCC, SCAND3, TOMM40, ZNF333, TTC14, FPGT, LZTFL1, CHUK, CCDC28A, FOSB, CARD8, ZNF701, ANKRD31, HSP90B1, YAE1, MAPKAP1, LRRIQ3, MKRN1, CAPZA1, TUFT1, GATM, MED8, ZNF322, TUBB4B, TOMM20, B9D1, ZNF585B, VPS33B, MANBAL, CFAP210, HAT1, UFD1, ZCWPW2, STK35, WWTR1, ZNF34, AFG3L2, UVRAG, COPG1, CYSTM1, ARID4A, EEF2K, PHOSPHO2, TCF7, IER2, ERBB2, CCDC134, TMEM209, MARK2, TOMM70, PHAX, IFT70A, PAXIP1, TTPAL, TPX2, RPS25, PLOD3, SLC25A45, ARL5B, TMEM184C, PARN, ATXN2, MEA1, GTSE1, LNP1, GART, CTDNEP1, RPS21, RABIF, ZPR1, MRPL18, ZSCAN5A, MTNAP1, RBM12, U2AF2, ZNF721, SZT2, ITGB5, ZGPAT, KATNIP, SERINC4, LAMTOR1, UBOX5, KTI12, CENPQ, YJU2B, EARS2, GTF3C1, SDHD, ZC3H15, RRP12, RABL2A, EDEM2, MUS81, ZNHIT2, IFT81, TMEM203, MLF2, KHDRBS1, OSGEPL1, GAK, SUB1, ZNF740, DHRS7B, LEMD3, NUP54, ECI1, LYPLA2, ZNF230, SERBP1, SND1, DUSP5, CPNE1, MARCHF6, CHCHD2, DNAJB9, BATF2, RBM8A, ARHGAP11A, PAF1, INTS3, MBD1, PEX11A, CPEB4, CRADD, PIGG, ALKBH2, NDOR1, EYA3, TMEM126A, ELP5, COQ10B, SCFD1, NEK8, PFKFB3, PSENEN, VCF1, CDK7, CHPF, STK38L, DENND1A, PDCD6IP, FOSL1, NSMCE1, CPT2, PPP2R1A, TTC17, UFC1, TESK1, MIEF1, RNH1, SDHB, DAPK3, ZNF324B, ABCG1, HYPK, LTV1, ZNF121, CPSF3, RPL19, RARRES1, ST7L, INAFM2, TMEM179B, DDX21, MRPS18C, FIS1, RPS13, RAMAC, ATG3, ZNF26, USP36, ZCCHC9, ITGB1BP1, SZRD1, KLHDC4, WARS1, NUP160, PTTG1IP, MTHFR, MTR, MLH1, ZNF155, OARD1, RACK1, CTDSP1, SOCS7, ACYP2, IQANK1, ANTKMT, ELK4, GCFC2, PDRG1, DBR1, NUMA1, ZNHIT1, TCP1, PSMC1, FZR1, SRSF4, PYGO2, TIGD1, ZKSCAN3, DHX8, AAK1, SLC25A11, GNL2, SLC50A1, ZBED11, NUDT15, BICRAL, NPRL2, BCLAF1, DHPS, SACK1H, MCRS1, ZNF324, FHL2, VPS37B, HNRNPD, PCYT1A, LOC114841035, TMEM67, PRIM2, NAGK, CSGALNACT2, AFTPH, KLHDC3, UBFD1, CYREN, USP16, ARC, CTTN, C10orf88, FBXL12, SNX16, SBNO2, TUFM, HELQ, TP53RK, NTMT1, ZSWIM3, ARFRP1, QNG1, CREBZF, ARPC1A, AATF, SMYD2, RNF167, EMC4, UBP1, POLRMT, COX10, NUP35, WDR48
